Source: Rummagene, which extracts columns of genes from supplementary tables. Genes are given as human symbols even where the study used another organism, and not in the table's order.

Genes (55): ADAM15 ADM AGER AMBP ANGPTL3 APOA1 APOB B2M BCHE C2 CCL2 CD14 CD163 CD40LG CD5L CDH13 CNTN1 COL18A1 CRP CXCL12 CXCL16 DPP4 EFEMP1 FGF23 FGG GAPDH GDF15 GP5 GRN HPX IGF1 IGFBP1 IGFBP2 IGFBP3 IL6ST KLKB1 LDLR LPA MCAM MMP8 MMP9 MPO NCAM1 NRCAM PMP2 PON1 PPBP REG1A SAA1 SELP SERPINA10 SERPINE1 TIMP1 TSC22D3 VEGFA
Column: pone.0268293.s005.xlsx-Sheet1-Unnamed_1; pone.0268293.s003.xlsx-Sheet1-Unnamed_1; pone.0268293.s008.xlsx-Sheet1-Unnamed_1; pone.0268293.s007.xlsx-Sheet1-Unnamed_1; pone.0268293.s009.xlsx-Sheet1-Unnamed_1; and 1 more
Caption: **S5 Table**  Adjusted associations between SABRe CVD biomarkers and ΔeGFR in longitudinal linear regression models in FHS Offspring cohort.(XLSX)  Click here for additional data file

Genes (20): ADM AGER AMBP B2M C2 CCL2 COL18A1 CXCL16 DPP4 EFEMP1 FGF23 GDF15 GRN HPX IGFBP1 IGFBP2 REG1A SAA1 SERPINE1 TIMP1
Column: pone.0268293.s006.xlsx-Sheet1-Unnamed_1
Caption: **S6 Table**  Adjusted associations between SABRe CVD biomarkers and ΔeGFR in longitudinal linear regression models in FHS Third Generation cohort.(XLSX)  Click here for additional data file

Genes (26): ADM AGER AMBP B2M BCHE CCL2 CD14 CD5L COL18A1 CXCL16 EFEMP1 FGF23 FGG GDF15 GRN IGFBP1 IGFBP2 IGFBP3 IL6ST MCAM MMP8 MPO NCAM1 REG1A SELP TIMP1
Column: pone.0268293.s004.xlsx-Sheet1-Unnamed_1
Caption: (**S4 Table**)  Adjusted associations between SABRe CVD biomarkers and eGFR in cross-sectional linear regression models in FHS Third Generation cohort.(XLSX)  Click here for additional data file

Genes (10): ADM AGER AMBP CD5L COL18A1 EFEMP1 GDF15 MCAM NCAM1 REG1A
Column: pone.0268293.s010.xlsx-Sheet1-Unnamed_1
Caption: **S10 Table**  MR results of biomarker pQTLs with continuous eGFR and ΔeGFR.(XLSX)  Click here for additional data file

Paper: PMC9094507
